Paper: PMC3082621
Gene lists read by software from the paper's tables and supplementary files (Rummagene). Names were converted to human gene symbols, whatever the organism studied; row order is not kept.

Column: v1.xml-Table_1-Gene
Genes (9): CACNA1C, CHRNA3, DGKH, GPC6, MACROD2, MOBP, NOTCH4, PBRM1, TCF4
